Paper: PMC12112321
Gene lists read by software from the paper's tables and supplementary files (Rummagene). Names were converted to human gene symbols, whatever the organism studied; row order is not kept.

Column: ijms-26-04936.nxml-Table_3-Qualifier
Genes (11): GJA1 CALM2 KCNJ2 FZD7 SOX6 FRS2 EDN1 PIM1 MEF2C SPRED1 SOX9
